Paper: PMC12310599
Source: Rummagene, which extracts columns of genes from supplementary tables. Genes are given as human symbols even where the study used another organism, and not in the table's order.

Column: fimmu-16-1583274.nxml-Table_3-Chemokine
Genes (11): CCR9, CXCR6, CXCR3, CCR10, CCR5, CXCR1, CXCL5, CCL17, CCR7, CCR6, CXCR4
